Gene lists read by software from the paper's tables and supplementary files (Rummagene). Names were converted to human gene symbols, whatever the organism studied; row order is not kept.

Genes (17): ACVR2A, SOX2, NANOG, ACVR1, SNAI2, BMPR2, GAPDH, BMPR1A, ID1, SNAI1, ACVR2B, ID3, KITLG, POU5F1, CD44, BMPR1B, BMP2
Column: 41420_2020_377_MOESM9_ESM.xlsx-Sheet1_2-Gene
Caption: Green PCR Master Mix (Applied Biosystems). Primers for each gene are listed in Table S**2**  Table S2

Genes (18): BMPR2, KITLG, POU5F1, ZEB1, NANOG, GAPDH, ACVR1, SNAI1, BMPR1A, BMPR1B, SNAI2, ACVR2A, BMP2, ACVR2B, SOX2, CD44, ID3, ID1
Column: 41420_2020_377_MOESM9_ESM.xlsx-Sheet1-Gene
Caption: Green PCR Master Mix (Applied Biosystems). Primers for each gene are listed in Table S**2**  Table S2

Genes (18): BMPR1A, SOX2, BMP2, ID3, ACVR2A, ID1, BMPR1B, ACVR1, BMPR2, ID2, SNAI1, CD44, GAPDH, NANOG, KITLG, SNAI2, ACVR2B, POU5F1
Column: 41420_2020_377_MOESM9_ESM.xlsx-Sheet1_3-Gene
Caption: Green PCR Master Mix (Applied Biosystems). Primers for each gene are listed in Table S**2**  Table S2

Paper: PMC7719168
